Source: Rummagene, which extracts columns of genes from supplementary tables. Genes are given as human symbols even where the study used another organism, and not in the table's order.

Genes (43): LASP1 PTBP1 UBE2M PDAP1 IGFALS TUBB WAS ARF3 ENSA EIF4H SULT1A1 ARF5 WIPF1 RHOG TXNDC12 EEF1A1 MTHFD1 IST1 SERPINC1 EIF4B LCP2 PCBP1 CIRBP PCBP2 PAFAH1B2 RAC1 ITIH2 CNN2 GYG1 ARF4 EHD1 TUBB4B UBE2N PSME1 EIF4A1 YKT6 OXSR1 GAPDH CDC42 YARS1 EHD3 SAR1A PLG
Column: ALZ-22-e71960-s003.docx-7-Protein; ALZ-22-e71960-s004.xlsx-S3H_Hub_Proteins-Protein; ALZ-22-e71960-s004.xlsx-S3H_Hub_Proteins-Protein_norm; ALZ-22-e71960-s004.xlsx-S5A_ENet_Selection-Protein

Genes (9): ENO2 MMP25 NCF1 ENO1 F13A1 KRTDAP GCA HNRNPA1 FCN3
Column: ALZ-22-e71960-s003.docx-11-Protein; ALZ-22-e71960-s004.xlsx-S4A_Overall_FDR-Symbol

Genes (303): RPSA TCP1 DNM2 PFN1 EEF1A1 A1BG DKK3 RHOA GSN STXBP2 API5 TXNDC12 PLG ETFA DIAPH1 CLIC1 GYG1 FERMT3 A2M APOA4 RAB7A MINPP1 TUBA4A PTGES3 RAB5C HSP90AB1 YARS1 CFB C4BPA ADH5 BANF1 HNRNPA1 SERPINA3 MGLL FHL1 IGLL1 ITIH2 RPL27A RPS13 PZP FMOD C8G SAR1A LIMS1 HNRNPK ANXA7 PKM MAP2K2 VPS4B VTN CDH13 ALYREF GALNT2 ARF4 SPP2 CFL1 IL1RAP KPNB1 MTAP CAPN1 MMP9 PSMF1 SRSF3 ENO2 LRRC57 SAR1B ENO1 BTD HYAL1 HEG1 OSTF1 HNRNPH3 HNRNPD MTHFD1 TTR RHOG APOA1 ADAMTSL4 RAB8A PROS1 HPX RPS19 CCT7 MMRN1 S100A9 CAP1 PEBP4 C8B NAMPT ECHDC1 GMFG ARHGDIB EIF4B SRI NCF2 ITIH1 UBL5 PRSS1 RAN C3 HCLS1 C6 GAPDH TALDO1 RANGAP1 CCT6A CCT4 PCBP1 HNRNPA2B1 EIF4H TYMP RAC1 MEPE PLA2G7 MYL6 LASP1 EDF1 PLIN3 IGFBP3 RAB27B CCT5 CHMP2A AFM PRKACB FABP4 VAT1 ARF3 TUBA3C DSG1 ANXA11 CCT3 GCA RPLP0 VASN ADIPOQ ENSA GET3 LCP2 YKT6 ARHGEF1 CKM FGFR1 GLTP BZW1 PRDX5 AZGP1 DNM1L PTBP1 TUBB4B DBH PSME1 NRP2 OLFML3 NPEPPS HNRNPAB NSF MST1 KNG1 FAU CNN2 RAB1B C5 SMOC2 KRT5 STMN1 HNRNPC CSE1L ADAMTSL2 TUBA1B TUBB OGN ENPP2 RAB8B RPS20 S100A11 SYNCRIP OLFM1 HSP90AA1 CNDP2 AGT ZYX F10 ARHGAP45 HSPE1 FDPS NCF1 CDC37 OXSR1 IST1 SERPINA1 EEF1G LYPLA1 RPL12 EHD3 APRT GRHPR RPL22 VIM PAFAH1B2 IGFALS MOB3A F2 UBE2N C4B ILK LRP1 SRSF7 PDCD10 ARHGAP18 EHD1 C8A PROZ PDCD6IP CES1 SERPINF1 SYK DNAJB1 FAM114A2 HNRNPA3 ATG3 LYVE1 UBE2M PABPC1 PCBP2 ARHGAP1 BIN2 PGM1 CD109 PDAP1 SULT1A1 ARL8B RPLP2 S100A8 ARF5 MAP2K1 CFI CDC42 RPS4X PDLIM7 SPARCL1 AHSA1 RAP1B MAPRE1 GMPR PSME2 MYH9 C1RL RBMX SERPINF2 RIC8A RPS10 TLN1 ALB DSG2 FUS EWSR1 CLSTN1 NECAP2 C7 CCT8 C4BPB WIPF1 SUGT1 CIRBP RTN4 F13A1 HBG2 PGP CAPZB PKN1 HGFAC PROC SCFD1 IDH2 SERPINC1 KRTDAP ITIH3 RAC2 H1-5 EIF4A1 FIS1 RNH1 PSMD5 ZG16B SERPINA6 NAPSA TMSB4X TMA7 IHH UFM1 RASGRP2 PPP2R1A GXYLT1 WAS SRSF2 PCMT1 RPL9 THBS1 NUDT16 TSTD1 DDX17 TAGLN2 SNX3
Column: ALZ-22-e71960-s004.xlsx-S3A_DE_Significant-Protein

Genes (13): B2M MGAT1 ILK PLG CCT4 WIPF1 H1-4 C1S ALB BLVRB HNRNPD ARHGAP9 PDCD6IP
Column: ALZ-22-e71960-s004.xlsx-S3B_WGCNA_Modules-Top_hub_protein

Genes (1384): SARS1 PPP2CB ST3GAL6 TIMP2 MMRN2 RAC2 CYBB GNG2 ATP6AP2 COTL1 PLIN4 LECT2 PROZ ARPC5 KRT2 HBD TPP2 RAD23A MMRN1 USO1 THBS3 HSP90AB1 MARCO VPS4B GCLC F10 INHBE CA2 LEP HBG2 FGFR1 C3 MYL1 ADGRE5 GBA1 PPP6R1 DNAJB1 HABP2 AHNAK PKN1 SCYL1 VWF CALD1 KCTD12 PSMA5 RAB10 HINT1 CCL18 COL15A1 FCGRT UGT2B4 PSMC5 GMFB SPINK1 GSTK1 PRKACB SPON2 FAM3C TLN1 ADH5 FGG H1-5 FGA MAT2B HEBP1 C9 SNX2 PDLIM1 CDHR2 LGALS3 AP1B1 PYGM ILF3 PPP2R1A ACTA2 CNDP2 SERPINF2 PLIN3 CCT4 SNX3 FAT1 RAN CETP IGFBP6 CTSG ATP6AP1 KCNK13 LYNX1 ARCN1 FBLN5 NPNT PSMG1 PPP3CA SERPINE1 HMGN2 IPO5 ADIRF CRYAB ARPC2 BIN2 BPI AZGP1 CAVIN1 RSU1 PPBP ADM SKP1 KLK14 H4C1 UBXN6 PGP FAM114A2 PHGDH LZIC EIF4B LSR HSP90AA1 HTRA1 PRSS3 ACAA1 PGM1 TF GXYLT1 PRPSAP2 F7 EIF2AK2 C6 HSPE1 HNRNPH3 ALDOB PRDX2 PRH1 PCOLCE GANAB GAPVD1 RPS7 RPLP2 COLGALT1 FCN2 HLA-A ARHGAP1 PDIA4 LGALS1 AP3S1 YWHAB PSMD1 ITLN1 HSPA1A VPS25 PRG2 TMEM212 CCL5 EMILIN1 SERPINA1 FBP1 PSME2 MOB2 ST6GAL1 WDFY1 H3C1 PROC HP1BP3 IST1 RPS4X YOD1 HSPA5 LOX CAPN1 ALYREF DUSP13B VMO1 C8G LPL ARPC1B WAS PRKACA GSTO1 ECHDC1 CA3 RPLP0 CORO1A ITGB1 VPS4A DSC1 FABP6 QSOX1 CPB2 NUCB1 PDXP PSME1 APRT PLTP ARL8B CA1 MASP2 SERPINA7 EEF2 RPL13 YWHAE ARF5 ITIH4 DKK3 HSP90B1 GALNT2 B4GALT1 PPP1R18 COL4A2 HSPA13 EHD1 SHBG TRA2B PROCR CALM1 ERAP2 AEBP1 SCFD1 AP2B1 ILF2 PSMD5 GTPBP1 ANGPTL3 CTSC ADAMTSL4 ALDH16A1 CUTA CDH5 IMPA1 DDB1 LASP1 RBP4 PLA1A HSPA8 THBS4 CPQ PYGB RFNG YKT6 LIMS1 UBA5 IDH2 CDH11 CKM CCL16 AMBP PHOSPHO1 PON3 FBLN7 CFB ITGB3 STXBP2 ADAM10 DCXR CFHR5 LGALS3BP PEBP4 SKAP2 PDLIM5 SELENOP CNN2 CD36 LRRC57 SERPINA6 CTSA VCAN MAN1A2 SCGB3A1 TYMP PCYOX1 EIF4G3 KRT14 TRHDE CYFIP1 C8B S100P IDH1 C4BPB EDF1 TAGLN F12 SPARCL1 PIN1 CCT6A CAPZA2 ST6GAL2 ACP1 ISLR ASL TGM2 SERPINA5 PPIA SELENBP1 RCN1 FYB1 CRP PCDHGC3 DSC3 PTMA GPLD1 SCG2 DDI2 RPL7A GLTP TIMP3 NRP1 PRSS23 MACROH2A1 ANP32A SMTN RAB11B PRPSAP1 SERBP1 ZG16B THSD4 OSTF1 EEF1A1 IPO7 IGFBP4 HPSE RPS6KA1 PGM2L1 RALB PSMC1 PLEK SNCA PGM3 VEGFC LIPG AGT KRT5 CES1 EIF4G2 VASP FDCSP GNAQ BPIFB1 TALDO1 TSTD1 NAPA DDX46 RBMX PDIA3 COL6A2 EIF2S3 RPS20 PAFAH1B3 TBC1D10B PGLYRP2 C1RL AHCY VCAM1 ADH1B UBE2K YBX1 CLTC F11R ADH1A EPB41 CTSD UMPS PLA2G7 CFP H2AC11 GCA LTBP1 ASAH1 HBB MAP2K2 MARCKS APOH NUDT16 TMA7 GAL CDC42 ENTPD5 ADAMTSL2 TPM4 GPX1 ANXA11 PSMD9 MMP14 NOTCH2 UGT2B7 BLVRA ENPP2 RPL22 RPL29 LBX2 TBCA C3orf85 SDC1 TUBA3C MAPRE1 NCF4 CAPN2 FSCN1 CCL22 CHRDL2 HBZ IGF1 APOL2 PTBP1 SLC2A1 ISOC1 ACP5 F9 PLIN1 MGLL COL18A1 C1S KIAA0319L MASP1 LFNG TUBA4A BMP1 EEF1G APOA4 RPL4 H1-0 PRELP RNASE6 SAA2 RPS14 IHH VPS35 ADAMTS13 COLEC10 HMGB3 ADD1 MGAT1 GP1BA H1-3 KRTDAP ENSA IGLL1 XPNPEP1 YWHAQ HUWE1 SERPINC1 MGAT5 ADAMTS5 PLXDC2 RNF123 NIF3L1 KRT1 RPL12 APOC1 BASP1 LRRC59 IGBP1 BAG6 ARHGEF2 PSAPL1 SERPIND1 ADGRG6 STX7 LAMA5 ADK CHMP4A FAU ASPN ARL1 COMP MST1 COL6A3 ACY1 GPNMB F11 HBA1 PLG APOA2 UFM1 HSPD1 RNASE3 NCF2 F8 COL1A2 CCT8 SH3GLB2 UBL5 CCDC126 MAT2A STOM KLKB1 GSTP1 PDCD4 MTHFD1 ITGA11 AHSA1 GPX3 PGRMC1 CAND1 NPEPPS PXDN C1QB THBS1 ABI3BP RAB14 TFPI CFH SCPEP1 LAMB2 GP1BB PSMF1 SERPINA4 FXYD2 PSMD14 CXCL12 VAT1 MMP25 CDH15 USP5 PCDH12 API5 CDH13 PDIA6 H1-4 MAN2A1 CD84 FLNC ITGAL APOE IL16 EHD3 CAMP PRDX1 NAXE ATP6V1A LYPLA1 PZP MAN1B1 ENO2 SRPX SRXN1 DPYSL2 ADA2 LCAT DMKN LYVE1 TPD52L2 CCK UBE2M SERPINE2 RHAG CDC5L FCGBP MMP2 EFHD2 VDAC3 CARHSP1 GUCA2A SPON1 XPO7 PRKAR2B MINPP1 CCT2 PAPLN RANBP1 PARVB IGFBP3 SLURP2 GNL1 CHGB PSMD12 MGAT2 P4HB MPP1 MMP15 APOD APOC2 ARF4 ITGAM PMM2 PPME1 LTBP4 LDHB BLVRB AFM NOTCH3 HS3ST3B1 EIF3CL CALR PA2G4 CRTAC1 RPS9 LTBP2 GGA3 MNDA GET3 STMN1 FGL2 USP14 HLA-B RPL27 FKBP3 NAMPT C4B SIL1 DARS1 ETFA DCTN1 LOXL1 HEG1 DHX9 CIRBP NCAM1 TIPE2 TUBA1B METRNL LRRC40 GALNT16 MYL12B FHL1 S100A12 C2 PFN1 APCS MB CST6 ATG3 NSF CSF1 CD59 EFEMP1 PKDCC PDGFC HLA-E DBH FARSB GCLM CAB39 VGF SERPINA10 ITGAV SDCBP NPL PCSK1N DNAJA4 CAT CUL2 CILP ERAP1 HMCN1 OXSR1 CCT5 CSK SVEP1 GALK1 DDX1 HNRNPH1 EWSR1 RNH1 GPT TUBB4B MEPE MRI1 HNRNPM APOF NAA50 STXBP3 HNRNPA3 PSMD6 CA6 PSMD8 HNRNPC GNB1 H3-7 PCK2 REG3A GNPTG MMP3 PON1 RTCA EIF5A H1-10 SOD3 HNRNPA2B1 EIF1 MGP CAVIN2 TNPO1 ARPC3 RPS13 FGB ARF6 SPX HMGB1 ZYX TSKU XG SNED1 APOC4 CD47 LYPLA2 ARHGAP18 GAL3ST1 PNPLA8 CRYZ NMB ACAN PROS1 GCG GP2 GIP EIF4A1 S100A6 CDV3 HNRNPD RPL17 NECAP2 RPL10A EIF5 SLC2A3 CEMIP F2 PICALM TPM3 CDH2 HSPG2 FUS ECRG4 GDF2 SULT1A1 ETFB TSG101 CNRIP1 PAFAH1B2 ACLY MMP7 NBEAL2 TXNL1 TXNDC12 GABARAPL2 IGFBP7 PEBP1 RPS28 EIF4H MPST KPNB1 RTN4 CSRP1 HPCAL1 DSG1 WIPF1 APOA1 NAPRT CFI RAB1B SNRPB HSPA4 ECM1 ANXA7 RPS10 CCL23 GPR37 ACTB HPR LCP2 XPO1 PECAM1 HNRNPA0 FAHD2A NOTUM ADAMDEC1 SPN OLFML2A HRNR GNG12 HNRNPK CLC RPL9 IQGAP2 TAC3 DUSP23 VASN TXNDC17 EEFSEC CLSTN1 S100A9 GM2A APOA5 RARRES2 LUM ASGR2 EZR SAA4 PMVK GNAI2 INF2 C8A CD44 ANTXR1 KNG1 GNG5 CDH1 SRSF7 STK10 C1QA CLU SMOC2 CYRIB TCP1 PPP1CA CHST14 IGFBP1 ADH1C RAB7A SAR1A ACO1 RPL27A DPT TGFBR3 HP AK1 APOL3 SAR1B RAVER1 SERPINB1 ARHGAP9 CLINT1 AP2A1 UNC45A SYNCRIP RELN TGFBI NPPA TBC1D10C SDF4 FSTL1 PRPS2 UBE2V1 GLRX GOLM1 CD109 DNASE1L3 FLOT2 PFKP UGP2 TXNDC5 CTTN LBP PSMD11 CHAD ITIH1 PTPRF C4A EIF4A3 PAICS PABPC1 CHMP2A RNPEP GAS6 TTLL12 MAN1A1 CUL5 GPX4 COASY PRDX6 VTN ARHGEF1 CLEC3B HDGF RAB27B RANGAP1 VIM CIDEB PARK7 HMGA1 ANP32B ADH4 NQO2 CD74 CHMP6 PCSK9 OMD CD14 AAMDC PTGES3 RPS15A TK2 TINAGL1 ALDH9A1 CCDC80 CSTA PF4 PLAT MAP2K1 PFKM UXS1 RASGRP2 APOM TAGLN2 CAP1 FERMT3 TMPO S100A11 SERPINA11 GKN2 RPS25 TGFB1 MPO CD9 ADSL ICAM2 PSMC3 PPM1A RHOA RPS16 GMPPA DIAPH1 APLP1 COLEC11 SUMO2 TNFAIP6 AP3D1 CPS1 CRISPLD2 SRGN MMP9 PGK1 NAPSA FAT4 LDHA S100A4 GAA CAPZA1 ACTR1A GMPR BGN CFD FETUB GAPDH PGM2 ITGA6 LCP1 PPP1R7 SRSF2 RAP1B PTPA WDR1 FLNA RAB8B TUBB PCDH18 TTR CCT3 LRG1 PGD CRHBP FBLN2 PRPS1 ABHD14B PLXNB2 DEFA4 UBE2N ANGPTL6 RAB1A CLIC1 ARF3 GC GRK6 SBSN IGFALS SPINK5 SEMA3B GMPPB TMSB4X YWHAZ PTGDS CMPK1 HRG CFL1 EHD2 RHOG PDLIM7 HYOU1 PPP6R3 ADAM15 ATP6V1H ORM2 EEF1D MGAT4B CPN1 RASA1 EIF4G1 CHRDL1 CRH BANF1 OGN ITGA2 PDCD6IP CNDP1 PDCD5 BCHE PRSS1 ARHGAP45 EBI3 HPX C1QC HCLS1 BPIFA1 MFGE8 LBR STAB1 SH3GLB1 PRG4 PTPRK NCF1 HMBS WNK1 OLA1 DDX39B C1orf56 FCN3 TNC FABP1 PRNP RPS19 CYB5R3 CPN2 PSMC2 ELN PDCD6 ANGPTL8 PSTPIP2 PIGR RIC8A LIPC A2M TFR2 CDSN DCD CD5L ETF1 ITGA2B CUL3 H2AZ1 CDC37 POSTN TXN GNA13 CCT7 RAC1 SUGT1 ITIH3 ITGA1 YWHAH MADCAM1 SERPING1 NDST1 COPZ1 RPL31 APOB IL1RAP SRSF3 LEFTY2 F13B F5 SPARC SAA1 LAG3 TIMP1 COL1A1 SRI ILK ACTR3 CASP1 ITIH2 SDC4 PBXIP1 HMCN2 PCDH1 MAN2A2 PKM GPD1 LTA4H ATP6V1E1 CTSF EIF2S1 UBE2O AKR7A2 GMFG RAB8A BZW1 ST13 TFRC WFDC1 ACAT2 GPC1 DNM1L OAF QPCT LMAN2 CHGA ANK1 ZG16 CFHR4 DCN ANG DNAJC3 GDI2 S100A8 EIF2S2 C4BPA YARS1 PCBP1 JCHAIN AHSP PRAP1 FABP4 OLFML3 CDH16 BPIFB2 CSTB ADISSP UMOD LAMTOR1 TPM1 MYH7 CD99 FEN1 APOL1 C1R ARHGDIB HGFAC TUBA8 NID1 GLRX3 SYK RPL23A STK26 MYH9 MAP2K3 MFNG STIP1 KPNA3 RAB2A FDPS FGL1 PCMT1 ST3GAL1 DSG2 MYOC GP5 ICOSLG PPCS PTP4A2 C5 ADIPOQ GRHPR SH3BGRL DTYMK FMOD CD209 ALDOA ESD ENO3 PPP2R1B NRP2 PSMD13 SNX12 PPIC PLS3 ARPC5L CAPNS1 PYM1 SPTB AKAP9 LAMC1 ACTR2 UBAC1 COL6A1 A1BG PEF1 LYZ RHCE COL12A1 DMTN GNAI3 AARS1 ALDH1A1 ARPC4 CALU B2M HSPB6 PCBP2 PKLR C17orf58 PODN ASS1 PRTN3 CPVL TKT PRKCD HYAL1 MTAP SCGB3A2 OLFM1 EPB42 GLTPD2 PAK2 RAB18 TKFC NRGN NUCKS1 PIK3IP1 NBL1 SCGB1A1 SORD FBLN1 MSN FKBP1A ECM2 IGF2R OIT3 MOB3A RGS10 CAPZB PLXNB1 ACAT1 APP BID HLA-C PCNP RAB6A CLEC11A CCN2 SERPINF1 C7 FHOD1 WASF2 FMNL1 SRSF1 RABL6 SSC5D ALB PRKCSH ENO1 NPW TUBB1 CAPG CP MRE11 TPP1 PSMD7 SMAP2 RPSA CTSS HMGB2 HPRT1 MMP19 FABP5 ANTXR2 UFD1 ORM1 DERA RPL14 COPS2 RAB5C ATP1A2 HNRNPA1 FIS1 AGFG1 ITM2B LPA PSMA1 RPS6KA3 SEC31A CCDC124 IGFBP5 VCL PRDX5 PLEKHF2 DBNL PCDH7 NOMO3 WARS1 PPA1 ADH6 IGFBP2 FREM2 NPY PSAP FBN1 DCTN2 LIPA UNC13D APOC3 DNM2 PRUNE1 RNASE4 EFEMP2 UBE2L3 DDX17 CCL19 PDCD10 F13A1 GP9 INHBC CANX KRT9 PCOLCE2 ITGA7 A4GALT GSN SERPINA3 DIPK2A PPIB ADAMTS2 ANGPTL4 APMAP GDF7 SLC4A1 RAP2B EIF1AY PDGFA PRSS2 NRAS SRC HNRNPAB MIA CS PADI4 PSMC6 DAG1 SPTA1 PCSK6 RAP1GDS1 CST3 HSPB1 CSE1L ANXA1 DCHS1 KRT10 SPP2 MBL2 PYCARD BAX TCN2 NEDD8 BPIFA2 MSLN GHRL CHMP4B PDAP1 AHSG ARHGDIA FBXO7 PRCP SFTPB ATP6V1G1 MYL6 CPNE3 UBE2H CCL14 SFPQ HAGH GDF15 NSFL1C GPC6 DEFA6 CDH6 FN1 PFKL SPP1 CRIP1 FLOT1 RAB5B SH3BGRL3 GYG1 BTD EMILIN3 TNXB FUBP1 CSPG4 STAT6 ITGB2 DDX3X TTN NAPG CBR1 NID2 YBX3 LRP1 PAM
Column: ALZ-22-e71960-s004.xlsx-S3J_DE_All-Protein; ALZ-22-e71960-s004.xlsx-S6H_ARIA_Proteins_All-Protein_ID; ALZ-22-e71960-s004.xlsx-S6H_ARIA_Proteins_All-Symbol

Genes (954): SERPINE2 LYZ HNRNPD PLS3 LMAN2 GLTPD2 SAA2 CHGB HNRNPAB SULT1A1 IPO5 UBE2K HMGB1 C1RL NID1 PTGES3 HBG2 SKP1 CAPZA1 APOA5 CP TUBB4B RAC2 VTN PLXDC2 S100A4 F13A1 SNRPB CTSF LPA CFL1 LAG3 LASP1 PDIA6 NAXE SRI PPA1 CCN2 FGA PDCD6 HNRNPH3 HAGH PGK1 AMBP PRKACA LGALS3 CAPNS1 ACAN NECAP2 GNG5 CCDC80 STMN1 VWF PLXNB1 NUCB1 GAL ITGA2B HSPA8 PLG LRRC59 CRIP1 UBE2L3 MINPP1 CFHR4 P4HB CCT6A ANGPTL6 OMD ANGPTL8 PBXIP1 SPON2 CAT DEFA6 GPR37 BAG6 MSN FABP5 DBH CD47 CDC42 F10 NPW HRG RNASE4 RAN STAB1 MAP2K2 ASGR2 CLC ORM1 RAB7A CCT2 GSN C2 EIF5A CSTB CD74 ITGB1 SOD3 CAPN2 ACP1 SDC4 KPNB1 ECRG4 PSMC2 ADH1B CCT4 MYH7 PEF1 B2M APOC3 APRT ABI3BP GNG2 ITGB3 XPO1 C3 ELN PDCD5 BMP1 ITIH4 IMPA1 PTGDS ITGA2 C8G CCT5 HNRNPA3 PLA1A TBCA ASPN NAPA LYNX1 H3-7 PRCP CALM1 ITGB2 HS3ST3B1 ENO1 PRG2 SERPINC1 DMKN HSP90AA1 QPCT UBA5 LCAT DSC1 SHBG SERPING1 EHD3 PROCR STIP1 OSTF1 AHSA1 CNRIP1 SERPINA4 PXDN TRHDE SEMA3B ANXA11 GET3 CDH5 PAK2 PARVB PEBP1 TUBA4A EIF2S1 SAA4 APOC4 PON3 SLC2A1 PCMT1 EBI3 CA1 PCOLCE AGT ERAP1 PRDX6 SNX3 DNM2 DAG1 LIMS1 SPP1 C5 PDLIM1 LCP1 CD9 SPX DIPK2A H4C1 OXSR1 APOC1 MYL1 TGFBR3 LTA4H GM2A SPINK5 PPP2CB SLURP2 JCHAIN ZYX CALR APOE RNF123 RHAG MAN1B1 GNPTG RAP1B GP1BA CALU ANTXR1 EIF4A1 CPB2 C8A SERPIND1 GSTO1 FCN3 CST6 EIF5 PLA2G7 FUS IGFBP7 GPNMB A2M A4GALT IDH1 RHOG MASP2 PRPS1 FBLN2 PRSS1 FETUB APP SNED1 FGG ASL RPLP2 BPIFB2 ST3GAL1 PTP4A2 HNRNPA2B1 SDCBP RAC1 APOH ESD YWHAB RAB1B PRDX1 CARHSP1 IGFBP2 CEMIP GALNT16 S100A8 ADAMTS13 OLFM1 UBE2O ECM2 IGFBP1 PDXP CUL3 BAX ADISSP AHNAK CLIC1 ST3GAL6 CST3 DPT PLXNB2 MYOC HSPA1A PAICS VCAN PSMD11 VAT1 SBSN ILF2 SRGN APMAP APOD CHMP4B NOTCH2 KRT10 ADH4 MTHFD1 HGFAC C8B BCHE ARF4 EHD1 FABP1 C4B PPP1CA PTBP1 APOF F2 IGFBP6 TAC3 KRT2 PABPC1 HSP90AB1 COLEC10 GANAB NPEPPS HEBP1 EIF4B COMP NOTUM MYL12B BGN F9 PPME1 ARPC4 TXN TGFB1 GOLM1 DARS1 PGRMC1 CDH2 ENO3 RPL22 IHH ACAA1 TFRC TUBA1B GLRX CAVIN2 UBE2V1 SSC5D GAPDH ENTPD5 PKDCC DNM1L COL18A1 ITIH1 INHBE PRSS2 TIMP1 SELENBP1 CUL5 YOD1 CDH11 DBNL ANTXR2 PRSS3 COL1A2 TYMP DDI2 RBP4 TSG101 CFP MOB3A EEF1A1 UBE2N HPCAL1 RAB1A MMP14 SELENOP SPN BLVRA RNPEP DSG2 YBX3 FGL2 COL6A2 FERMT3 DEFA4 DCD DPYSL2 LGALS3BP OAF PCYOX1 PSME2 PLEK THBS1 PAPLN LSR CNDP1 MMP2 ALB GXYLT1 GHRL CIDEB CA2 CCL19 SERPINA7 SPTB PTMA MRE11 TPM3 CD109 EMILIN1 TNC SH3BGRL3 HEG1 METRNL ITGA7 PROZ VPS25 LAMC1 PRG4 ITGA1 PCBP1 PSMD5 SNCA CD99 NRP1 HPX CD5L GDF15 FBN1 PGD LRRC57 SERPINA6 PCSK6 LOX CHRDL1 ADAMTSL2 DNAJC3 CCL18 C9 WDR1 EMILIN3 PROS1 CCT3 ACTB ITIH2 SH3GLB2 NPL HLA-C PDCD10 MAN2A1 EFHD2 C7 HMGB2 CPVL DERA MMP19 MB RPL29 ARF3 C4BPA SCGB3A1 CRTAC1 TF GPC1 APOB PAM ADAMTS5 BPIFA1 LTBP4 CHST14 PCBP2 CHAD PSMC3 HABP2 FKBP1A FAM3C FBXO7 GYG1 PLTP RCN1 TFPI FLOT2 COL1A1 HBA1 CCL14 A1BG CSE1L AKR7A2 ATP1A2 EEF1G HSPG2 TKFC CLEC3B HBB AFM PZP PPCS ARPC5 PGP ADGRG6 SRPX HMBS ITGA6 NEDD8 MGP NPNT MPO CFI SAA1 SPARC CPQ PGLYRP2 GP9 NCF1 CRP CNN2 FGB LOXL1 CA3 C1QB IL16 ALDOB CCT8 SPP2 GAS6 EIF4H MST1 TUBA3C FCN2 SERPINF1 RNASE3 SMTN CIRBP WARS1 PON1 HTRA1 GMFG SERPINA3 MTAP CD44 FIS1 FCGBP APOC2 SAR1A GMPPA PPIB AHSG PPP2R1A F12 CHGA HRNR C1R AHSP ADA2 ARF5 GNB1 MMP9 H3C1 F11 GNAI3 SERPINA10 BANF1 LIPA TXNL1 WFDC1 LZIC CD209 APOL1 C4BPB DKK3 PFN1 LRG1 CXCL12 GPLD1 CAND1 KRT9 CTSD TALDO1 EPB42 TMEM212 ADH6 VIM RANGAP1 NSFL1C ADSL MYL6 PNPLA8 COLEC11 NIF3L1 FDCSP CNDP2 MSLN THSD4 CPN2 GALNT2 CAVIN1 IGF1 ATP6AP2 RHOA IGFALS CAP1 RAB11B C1QA ISLR YWHAE FLOT1 S100A6 SIL1 LCP2 PPIC ORM2 KRT5 PCSK1N MPST LUM ANG FAT4 UBE2M DCN APOL3 F8 CCL5 NPY CUTA C6 ANGPTL3 SERPINA1 POSTN PRPSAP2 SERPINA11 RARRES2 C4A DIAPH1 RPL12 MEPE H1-5 PRH1 RPS13 RAB8A XG DDB1 COL12A1 ST13 TAGLN HBD CAPN1 RAB10 CILP CCL16 IST1 ARHGDIA LGALS1 HPR CBR1 LEP PIN1 FLNA HNRNPC TPP1 PF4 TNFAIP6 CCT7 COL15A1 CFH KRT1 CA6 TK2 CRYAB PRAP1 CTSC AKAP9 ST6GAL1 CCL22 PDIA4 APOL2 MAN1A2 HSPA13 F13B ADAMDEC1 LDHB PLIN4 MAPRE1 UFM1 CES1 GDF7 SYNCRIP PSAP ITGAV ENPP2 CD36 NPPA CDH6 SCGB1A1 HSPB1 MYH9 VCL ARHGDIB ADAM10 ACTA2 H1-4 CPN1 ANK1 IGFBP4 LBP PRSS23 USP14 SERPINA5 LEFTY2 RBMX NUCKS1 NSF CSRP1 TIMP3 CHMP2A PCOLCE2 EIF1AY MBL2 OGN NBL1 IDH2 GCLC TPM4 LFNG FN1 SNX2 MGAT2 CMPK1 CD59 CDC5L COL6A1 PPIA PAFAH1B3 LBX2 PIK3IP1 PSME1 UBAC1 VASN FGFR1 F11R VGF TLN1 APLP1 GP1BB KRTDAP GPX1 CAPG RPLP0 MGAT1 WAS TTR C1orf56 HNRNPK QSOX1 APOA1 PIGR LYPLA1 OIT3 ALDOA MIA YARS1 ADAM15 CORO1A APOA2 KCTD12 PRDX2 FBLN5 PA2G4 C1S MMP3 SPINK1 FAT1 FBLN1 NOTCH3 PKN1 THBS4 HINT1 PKLR CLU CAMP VCAM1 CDH1 CFHR5 EFEMP1 PKM RAB5C NID2 YKT6 SCGB3A2 HSP90B1 PGM1 IGFBP3 NAMPT MAN1A1 DNASE1L3 RIC8A ALDH1A1 TCP1 UGP2 TAGLN2 C17orf58 TGFBI LDHA FAM114A2 DCXR ANGPTL4 PARK7 ATP6AP1 ECM1 EHD2 TSTD1 SLC4A1 GAL3ST1 ADAMTS2 PSMC5 GCG PPP6R1 SPARCL1 TTN AK1 USP5 KIAA0319L GCA RNH1 MARCKS SVEP1 NOMO3 MGAT5 CDC37 PRELP TUBB ITLN1 KLKB1 HPRT1 BASP1 EPB41 LECT2 ICAM2 TGM2 CRH ADM ACY1 IL1RAP ADIPOQ PCDH12 HMCN1 TSKU MASP1 PDGFC PDAP1 DSC3 PGM3 KRT14 RPS19 FHL1 GPX3 AAMDC RAB8B CLEC11A SUMO2 CCDC126 C1QC PSMA1 LYVE1 ANXA7 MMRN2 PLIN3 FGL1 GC ZG16 ATG3 PLIN1 PCDHGC3 PFKL BLVRB PCDH18 SAR1B ENO2 DNAJB1 WIPF1 HNRNPA1 CD14 OLFML3 DMTN GRHPR HLA-A CFB PCSK9 ABHD14B THBS3 CTSG RSU1 CETP COL4A2 INHBC NCAM1 CDH13 CTSS RAB14 PAFAH1B2 F5 RTCA B4GALT1 SERPINF2 GKN2 EIF4G1 TMSB4X GMPR PFKM MARCO ITGAM H2AC11 COL6A3 CYB5R3 SCFD1 BPIFB1 PRNP CSF1 APOM PEBP4 GP2 HSPA5 TCN2 PPBP MMRN1 DHX9 PDIA3 PROC FBLN7 HP MNDA DTYMK AZGP1 MPP1 PSMC1 APCS IGFBP5 APOA4 YWHAZ BTD MMP25 STOM RPS10 CFD KNG1 TNXB LTBP1 KCNK13 ADAMTSL4 TXNDC17 EFEMP2 PCNP ADIRF LRP1 GABARAPL2 ITGA11 LTBP2 MGAT4B RELN SRSF3 S100A9 ITIH3 SFTPB LIPG EIF2S3 GUCA2A HYOU1 ARHGAP1 LPL PDCD6IP VASP HLA-E ASS1 PRDX5 F7
Column: ALZ-22-e71960-s004.xlsx-S4B_Overall_Proteins-Symbol; ALZ-22-e71960-s004.xlsx-S4H_TimeXResponse-Symbol; ALZ-22-e71960-s004.xlsx-S4I_TimeXARIA-Symbol

Genes (22): SERPINE2 DERA NECAP2 CRHBP TSTD1 PGM3 PYCARD ALDH16A1 TSKU ITGA1 RPS28 FDPS SPON1 IL16 TAC3 ARL1 UBE2L3 KRT14 PDAP1 PLEKHF2 BAG6 FAHD2A
Column: ALZ-22-e71960-s004.xlsx-S6D_FullyAdjusted_Proteins-Protein_ID; ALZ-22-e71960-s004.xlsx-S6D_FullyAdjusted_Proteins-Symbol

Genes (5): RPS28 TSKU CRHBP PGM3 SPON1
Column: ALZ-22-e71960-s004.xlsx-S6F_Subtype_Pvalues-Symbol; ALZ-22-e71960-s004.xlsx-S6G_Subtype_Patterns-Symbol

Paper: PMC13812529
